Gene lists read by software from the paper's tables and supplementary files (Rummagene). Names were converted to human gene symbols, whatever the organism studied; row order is not kept.

Genes (24): NDUFS5, GDF9, RPL23, RPL24, IGF2, RPL17, COXFA4, RPL18, RPL32, UQCRH, NDUFA1, RPL34, RPL22, ACTB, RPL38, NDUFA2, NDUFB3, COX7B, RPL21, NDUFB6, NDUFA12, NDUFB4, PLAG1, RPL14
Column: 12958_2024_1321_MOESM1_ESM.xlsx-Supplemental_Table_I-Unnamed_2

Genes (9): FOXA1, EZH2, SUMO1, SRPK2, PLAG1, TET3, TET2, BMI1, PURA
Column: 12958_2024_1321_MOESM1_ESM.xlsx-Supplemental_Table_IV-T_co_F

Genes (55): GRHL2, MAEL, TXNIP, MARK2, CBX2, FUBP1, PLAG1, EHF, RBM25, PTPN14, U2AF2, ATF2, NKRF, SMARCA1, ZNF24, YY1, EZH2, NFYB, SOX17, SRSF7, CREBBP, NONO, HES1, SP1, PCBP1, SMAD3, POU2AF1, NFYA, MAF, STAT1, NPM1, PTBP1, LDB1, RBM39, FOXA1, MAF1, TFDP1, DPF2, SALL4, ELK1, NFKB1, ZFP36L1, SRPK2, NFE2L2, ZNF622, SIX5, USP7, NFATC1, DNMT3A, E2F2, CDC34, SOX2, RPS3, TCF4, PURA
Column: 12958_2024_1321_MOESM1_ESM.xlsx-Supplemental_Table_V-T_co_F

Paper: PMC11566748
